Paper: PMC12165692 (part 4 of 5)
Source: Rummagene, which extracts columns of genes from supplementary tables. Genes are given as human symbols even where the study used another organism, and not in the table's order.

Column: elife-98469-supp2.xlsx-Upregulated_genes_1Rest_pval0_0-Upregulated_genes_pval_0_05_logFC_1_0_sorted_by-z-Score_Pval_logFC_MALAT1_and_MT_genes_removed
Genes (877): SLC29A1 ADAMDEC1 H2AC15 ZNF831 PCDH9 JADE3 CH25H OSBPL10 CD180 GEN1 ANGPT2 CKS2 MEF2C LRRC61 SOX7 ZNF343 SIPA1L3 NFATC1 PTTG1 TNF CXCR6 GPR68 MYT1 CR2 FAM174B HSP90AB1 COXFA4L2 AMZ1 CDC50B UHRF1 PKD2L2 PAWR AP1S3 SIT1 CLEC4F FBLN2 ADRA2B H2BC21 FABP5 CD1C SLAMF9 HLA-DPB1 LYL1 CTH IDO1 LDLRAD4 HEXIM1 ARC CD160 MMP11 TRIP13 NPM2 IL7 POU2F2 USP18 IL23A VEGFA BICDL1 CDKL5 KLC2 GPR174 TCL1B FBXO10 RGS2 LYSMD2 PARVB DLK2 PEBP4 KCNH8 NFKBID AFAP1L2 ILDR1 HTRA4 FASLG GADD45B POU3F1 SP140 ZNF165 SPAG4 ANGPTL6 H4C2 NGFR TLR10 ADAM28 MCC LDOC1 CFAP44 CYB5D1 GUCY2C SYP CCNE2 RALGPS2 XCL1 MICU3 IL21R HSPA8 SYPL1 GARIN4 SNX25 EGR1 LAMC1 PIK3R3 ZDHHC21 PHC1 LY9 RGS16 ATG4C DDIT4 H2BC11 MAGIX SFXN2 ZNF10 SNAI1 ADGRF3 PPAN ZNF140 KLK1 FZD7 PHLDB3 ZBTB32 OLFM2 CD79B C12orf42 PLD4 FBXO41 SYBU FPR3 ZNF626 HLA-DOA ANGPTL1 HSPA1B NUDT6 PEA15 HLA-DOB PXDC1 C17orf67 H2AC12 CCDC85A GEMIN5 NKX3-1 CD200R1 EBI3 ZBTB10 NPHP1 COLEC12 ZFP36L1 TASL FOSB HLA-DPA1 GABRG2 SLC52A2 SETBP1 SAV1 CD79A LIMA1 DYNC2LI1 H2AC19 WDFY4 BTNL9 PPP1R15A HTR3A MACROD2 OBI1 CCHCR1 CXCR4 PSAT1 GALR2 ZNF584 DIRAS1 ITM2A MICAL3 IFNG PANO1 TGM1 H3C1 VARS1 EBF1 EOMES PARP15 ZC3H12A PELI3 FCGR2B GRAP SNRNP25 CCND1 PCBP3 IGF1 TNFRSF9 H2BC15 PIP5K1B ZNF232 LPAR5 PEG10 HSPA2 IKZF3 SERPINI1 CTTNBP2 HLA-DRB1 VPREB3 HLA-DQB1 C17orf107 FAM3C SDS BLNK ADRB1 NEFM BEND4 IL9R UST SLC25A19 BACE2 RHEX HILPDA ZKSCAN4 B3GALT2 PSD3 KHDRBS2 TIGIT NTNG1 TNFRSF13B MZB1 RNLS ZNF703 SERPINH1 CD40 BHLHE41 MMP12 TUBB4A TMEM163 CD74 DYRK3 JRKL PLEKHG7 HES4 CSRNP1 TAF1A EHD3 FCRL3 TUBA8 FCRL4 TNFSF9 FCER2 FBXL22 SUSD3 CSF1 ALPL HSPB1 GATD3 JCHAIN COL19A1 MAGEH1 PKIG LOC102724023 PARP14 GCSAM ZNF571 CYCS FNDC11 H2AC6 NAB2 PLEKHG1 G0S2 NRARP CLNK HSP90AA1 IL10 CCDC184 C1QB CYSLTR1 BFSP2 H2BC5 GINS2 ZFP30 ST6GALNAC6 GATM MGAT5 MYO7B DERL3 DAB2IP C1orf115 ZNF608 SLAMF7 WNK3 TUBB2A AIM2 WDR17 SGPP2 KLHL14 CABLES1 FAM177B RUBCNL SOX11 CD69 CSF2 TPD52 S1PR2 RAB23 CCDC50 SRSF7 EPB41L5 BCAR3 ACTRT3 MARVELD2 CAMP CNFN NFKBIE H2AC14 USP6NL STK33 HAGHL CCDC121 PTPDC1 ZNF442 H2BC9 RHOBTB2 TMEM182 SPRED1 H3C13 DYNC2I2 DAXX THRB NEXN SPAG1 SELENOM LAMA5 CBFA2T3 ITGAD STAG3 SEMA7A TOX2 FBXO2 CALD1 SLC41A2 NUDCD1 PMAIP1 SGCB LTA NCKAP5 TSPYL2 PDXP NEU1 PAOX FILIP1L SSPN H2BC12 ZNF304 ID3 TRIM72 PCLO PTPRN2 PRRG2 CBLN3 TAGAP ARG2 MEPCE DNHD1 SYNGR3 GSTCD AFF3 CCL3L1 AXL JUN LEAP2 P2RY10 TSPAN13 SGO1 CPNE7 CDK14 BMF GALNTL6 MAP2 ZNF547 ASB2 SNAPC1 COBLL1 RASGRP3 CCDC122 PDE4B SLC7A8 ZNF215 ETV5 FCRL5 ACTR3C BAMBI PYGO2 GPR183 CCL20 EIF4A3 PDLIM1 HLA-DMB DENND5B SNX22 H2AX HSD17B14 ABHD6 STEAP1B RBKS FRMD4A DROSHA ZBED8L ODC1 METTL8 TBC1D9 TEX9 IER5L KLF6 PMEPA1 HPS5 KCNQ5 CGAS TTC24 ARL4D ICOSLG IFT22 DDR1 CLMB ANKS1B ACTA2 SMIM14 PPP1R2C METAP1D WNT16 FGF9 IER2 RHOH TLCD4 TCTN1 CLEC10A TGFB2 SLAMF1 ZNF300 LTB AARS1 ARHGAP24 FANCL RGS1 OXCT2 EPB41L2 PGF TMEM132A CD19 SLC45A3 AMPD3 SLC38A11 PIGR HS3ST1 USP44 DISP1 IQCN BICD1 FAM43A FCRL1 RASL11A PLK2 TESK2 GLRA3 ALPK2 CEP72 FFAR1 CCDC24 MTX2 KLHL6 ACTL10 HSPD1 TVP23A HSPA6 EPOR ARHGAP20 EPOP GPR157 MREG LEKR1 SPIB GNG11 GPR18 CDH1 NT5E FKBP4 FMNL3 FAM167A SLC15A2 TRAF4 CENPM CD207 RASD1 LYPD3 CD22 KLHL35 ZNF331 DNAJB4 RND1 PTGER4 DNAJA1 PDGFA CXCR5 RBP5 BEND5 ENPP2 PIK3C2B IGLON5 PRAG1 PALB2 CTLA4 PLA2G4C MYO1E LACTB2 IL18BP HOMER1 HLA-DQB2 NOTCH4 PARM1 PHLDB1 TCF4 JUND NEK8 CENPQ CTTNBP2NL B4GAT1 SRR CCRL2 STIP1 CD1A GZMK JHY BATF2 TMEM154 HEXIM2 MRC1 SLC1A2 TRIM32 HLA-DRA APOE H1-2 C9orf40 TTC21A SH3RF1 ATF3 STRBP H4C1 LSMEM1 CD72 ZNF429 ENKUR OSBPL3 PARP3 VCAM1 VMO1 ANKRD33B TNFRSF13C CTNNAL1 CD83 ZNF665 CHORDC1 B4GALNT3 NR4A3 GPT2 CCR5 SIDT1 ATF5 ZNF80 HSPH1 RGCC P2RX5 SLC16A1 MIS18A RASAL1 MARCKSL1 AIG1 NKRF DKK1 TNFSF14 CELSR1 TRAF5 GDF7 RABEP2 BTK ITPR1 UGT8 CCDC141 CXCR3 PRELID2 PAX5 N4BP3 ZNF532 RLN2 NMB DLL3 TREML2 TTC9 PIERCE2 CABYR C1orf74 LIMS2 MCOLN2 CDKN1A DUSP2 IFT46 H4C16 GSTM3 FAM222A ARL14 PIP5KL1 KLB PCDHGA12 FCRLA SDR42E2 ZNF79 FCRLB PARD6A CRACR2B CCL3 IL6 CRIM1 EOLA1 MAP1B MAFA RRAD FOS DNAJC5B IRF8 IL1A BICDL2 JPT2 POLR1G DTX1 PKIB IRAK2 SPRY1 ZNF184 CYP2U1 INKA1 LIF IFRD1 MEX3B TNFRSF17 AHSA1 TSACC CCL4L2 UBE2S SLC35F2 H2AC8 PARP1 ST6GALNAC4 ZNF627 MACC1 DNASE1L3 COL1A1 EGR2 BTLA GFRA2 EFNA3 PALD1 ACP5 BCAS4 DARS2 GPR15 CCDC138 CD24 CDHR1 NOCT EPS8 PTK2 BCAS2 CHI3L2 PPFIBP2 DUSP19 PRDM8 WNT10A NEDD9 XCL2 CA2 WEE1 C19orf44 KDM6B DNAAF2 ESAM DUSP4 MANEA IL4I1 CHL1 KBTBD8 LMNA SYVN1 NAV1 COX4I2 RGS7 KLHL25 COXFA4L3 RASGEF1B HIC1 P2RY6 RYR1 DCAF4 PDCD1 SIRPG POU2AF1 ALDH1B1 TSPAN33 DNAJA4 BCL11A KIFBP TLCD3A CD200 YPEL5 H2AC11 CHEK2 GALNT6 SLC17A9 C1QC SMC6 ST8SIA1 NIBAN3 HHAT COL4A4 TTC27 CCL22 HES7 FAM171A2 NR4A2 PHLDA2 FAM229B PKHD1L1 TENT5C LETM2 NUDT12 SLC19A2 P4HA2 TCOF1 ZNF771 RFX5 NUGGC CYB561A3 GPN3 PRCD RERE OPN3 ZNF283 CLEC17A FMNL2 HVCN1 SLAMF8 MYBL2 TNR SHF HSPA1A CD80 TRIM69 GIN1 DOK7 TCL1A PHLDA1 RIC3 DNAJB1 ZNF816 NRP2 JUNB SWAP70 BLK GNG4 KSR2 ANKRD37 NEK10 PNOC RHOB FCRL2 FCMR LILRA4 LGMN SDC1 GEM STAP1 HES1 CFAP418 RNASEH2A ZNF175 IER5 IGL CLDN23 NCF1 ZNF415 LYPD6B SOWAHD CD27 SAG MS4A1 RPL39L NRG2 ITM2C SHISA8 NLN TMEM231 CAGE1 KMO ELAPOR2 TOB2 HDAC9 TIFAB ICA1 TDRD15 JAM3 CD70 H2BC26 IL1B PLXNA1 SELENOP RAB36 CACYBP ZNF257 CAV1 COL4A3 IGIP ST6GAL1 KPNA2 EGR3 ABCB4 DUSP5 H2BC18 CHRNA1 SGPP1 PGBD2 ATP1B1 PRXL2A H2AC16 SEL1L3 HLA-DQA1 PHACTR1 GNG7 ACADM PTP4A3 CIITA NR4A1 NPIPB11 IGLL5 FADS3 ZNF691 C1QA MPZL3 C2orf42 RPP25 DUSP10 PLPP3 BAG3 H3C10 COL9A3 BANK1 CCR6 CRTAM TOX NAP1L5 PRSS16 HSPE1 DNPH1 SLC25A17 SIK1 SMAD7 CCSER1 C17orf100 SCMH1 MYO1C H4C5 IL23R SPRY2 RASGRF1 CNR2 KRTCAP3 H4C8 PRICKLE1 DMKN MOB3B CIB2 BYSL RAB39A HLA-DMA SLC37A1 TNIP3 GADD45G SNX8

Column: elife-98469-supp2.xlsx-Upregulated_genes_1Rest_pval0_0-Unnamed_4
Genes (655): AP5B1 VSTM1 SMARCD3 PRAM1 EDA EVA1C DPYD H1-0 CDH23 SERPINB10 HNMT SERPINB8 PVR TMEM121B LPCAT2 TSHZ3 B3GNT8 TMIGD3 NEIL3 PRRG4 SHROOM1 GAS7 LILRA2 ZNF185 SULT1A1 PRSS33 RAB34 FXYD6 PLD1 GTF3C1 PROK2 CHST13 HLX SNX21 ALDH3B1 UBTD1 HAVCR2 TSPAN18 LILRA5 NDST1 SMPDL3A TDRD9 LTB4R CFP ARHGAP8 CSF3R PRSS23 B4GALT5 KRT1 THEMIS2 CD68 IMPA2 CD55 GLT1D1 SLC43A3 STAC3 CPA3 PCSK5 TSPAN2 SYNJ1 MYO1G SIRPB1 HIP1 FCN1 CACNA2D4 AFAP1 NLRX1 FFAR2 BCL6 CREG1 KDM5D STX1A FBP1 GZMB CELA1 CYFIP1 PHC2 SLC11A2 S100A11 RASGRP4 NT5DC2 ATP10A SIGLEC9 ZNF467 ULK2 LILRA6 CCR1 ACSL1 ABO DNAJC5 SOCS6 BST1 GOLM1 MMP28 TLR5 RETN SLC26A8 LMO2 FCER1G ASPH MEFV TNFSF13B PLD6 MNDA KIR2DL4 JDP2 P2RY1 LDLRAD3 VPS9D1 CLIC3 PTCH1 CLEC5A ASGR2 IL18RAP PGS1 KIR2DL3 MEGF9 ANXA3 TREM1 ABHD2 LIMK2 DNAAF9 MS4A4A PTAFR TBC1D2 LONRF3 SGMS2 ST3GAL4 RBMS1 NIBAN2 S1PR3 TYROBP CREB5 FLNA RAB44 ABCA2 DDX3Y NFE2 GLRX HK3 ACOX2 LIM2 DYSF SERINC2 VENTX CD14 RGS18 HPGD C5AR2 GOLGA7B CCDC149 UBE2D1 QSOX1 RAB32 ANKRD55 FCGRT IL17RA MPP1 NME8 CTSB MAFB LRP3 AKR1C3 PRSS57 LATS2 LYZ LILRB3 ELANE KCNE3 TMEM91 VCAN SMOX RHOU NPR3 RTN3 MTMR11 MPO SUSD1 IL27 AIF1 S100A9 ALDH1A1 TTC16 GRB10 FLVCR2 CPD SLC31A2 PID1 SYCP2 STXBP2 SAMD3 ZNF319 LIPN KBTBD11 DENND5A LILRA1 TLR4 LAIR2 CRISPLD2 LRRC25 IL1RAP NOL3 TSPO MGST1 ADAMTS1 ZBTB34 PYGL RNASE3 CARD19 TMEM167A TRIM25 FCAR CLU SLC36A1 GASK1B KIR2DL1 KIR3DL1 PPBP FOSL1 RPS4Y1 CD300E CLEC4D ASGR1 NPTXR CLEC12B MROH6 CXCL1 ANXA1 APLP2 RAB13 DSC2 ITGAX OAF YOD1 GLIPR2 TKT KRT72 SELPLG NEBL CXCR2 S100A10 TMEM45B ZNF697 CEBPD RBM47 NDST2 IGFBP7 ARHGEF10L ADM PANX2 CSTA PIM1 FES HCK LRRK2 SHLD3 RBP4 FGFBP2 APOBEC3A TTC38 C1orf21 AZU1 FAM20C OSCAR PLOD1 KCTD15 FCGR3A NPEPL1 MTMR3 ACVRL1 TIMP2 TNFRSF10C ADTRP ANPEP CETP CLEC11A AAR2 TNNT1 YPEL2 DLG5 FHL3 GPER1 CYP27A1 RFLNB ZBTB43 C1RL GPA33 FBXL5 MGAT4A LGALS12 CD300LF PTGES CKAP4 CD163 SLC26A6 CYTL1 ADAM9 SBK1 LGALS9B ADGRL1 PLXDC2 EPHA4 NRGN NLRP12 ARRB2 SLC49A3 CFD DAB2 ACP3 PTX3 FAM20A CDA RPH3A CRYBB2 AGPAT4 LST1 CMTM2 SVIL ASRGL1 C5AR1 PLEKHG3 MS4A6A HPGDS ZBED3 PSTPIP2 TMEM176B SPON2 TMTC1 PXN NEGR1 CHP1 SAMHD1 LILRB2 DOCK5 CNTLN EMID1 LRMDA SLC37A3 USP9Y EIF1AY FCGR2A TMEM176A PFKFB4 IGF2BP2 EGFL7 CHST15 ATP11A CD93 ACTN1 LRP1 FMN1 SULT1B1 TPO S100A6 MARVELD1 HMGB3 HOXB3 RAB31 TSPAN14 NHSL2 TLR8 PDGFRB WNT11 DIP2A ARHGEF11 TIMP1 RXRA SH3BP2 AGFG1 AGAP1 CCR2 RASSF4 S100A12 KREMEN1 CLEC12A LILRB4 ZNF169 PLCB1 RAP1GAP2 BRI3 CD302 NKG7 CEACAM4 SLC22A15 IFITM10 MMP17 KLF7 PLXNA4 FNIP2 G6PD SERPINB1 UPP1 PRF1 SDC4 TMTC2 TOMM40L S100Z MSRB3 AGTPBP1 ZNF683 MYCT1 MAFG LTBR BPI RNF24 ADGRG1 SH2D1B STEAP4 NRG1 PELI2 CDKN2D GNLY RNF130 STING1 IRAK3 SLC2A9 CAVIN3 TSHZ2 TNFRSF1A SAP30 UPK3A AGTRAP ADGRG3 EMILIN2 ARHGEF40 PLA2G7 ABTB3 SELL ADAM15 GK5 PLEC PTGER2 AK5 SORL1 NAIP ROBO3 PGD CARD9 RUSC2 PDGFC HAL KLHL2 UBXN10 ALDH4A1 DAPK1 CLEC4E ADAMTSL4 SLC1A3 ARHGAP19 SEMA6B ANXA2 BCL2L2 SIRPD MS4A3 ZCCHC14 CRYGD ANKRD9 MMP25 FOLR3 LRG1 IL1RN SHTN1 RBP7 RIN3 CAPG REG4 KRT2 KCNK13 ST6GALNAC1 CD300LB CA6 MLC1 SIRPB2 MITF CACNA2D2 GNAQ NOD2 ACSS2 SLC31A1 ITGA6 AQP9 SLC30A4 FBN2 S100A4 LGALS1 CTSG NFAM1 ASCL2 PADI4 FCGR1A CCDC88A PTGFR CYP1B1 HP KCTD12 GPBAR1 PILRA RNF144B GPR141 TMC4 KRT73 QPCT SLC24A4 OSBPL5 CYBRD1 GPR155 TNFAIP2 C19orf38 CES1 IFTAP SOX13 SMIM3 OTUD7A DACH1 DLG4 SERPINA1 FNDC3B MCEMP1 ADAM12 TLR2 MMP23B BLVRB CSGALNACT2 CDHR3 TSPAN32 S100P STAB1 MGST2 SLC16A5 TCN2 MGAM RNASE2 RNASE1 SNCA WDFY3 IL1R2 SLCO3A1 HOMER3 S100A8 ITGAM VNN2 APCDD1 ETS2 PDE6G TXNIP COL6A2 TMIGD2 FPR2 EBF4 HGF TCAF2 SHB MSRB1 KLF3 RAMP1 LEPROT LEF1 ERMN SLC22A16 CD33 PLIN5 NLRC4 FGR IGSF6 TST APOBR LIN7A MYOM2 PADI2 THBS1 OPLAH UTY ZFY WLS CATSPER1 POR DMXL2 ADGRA2 SLC22A4 CD300C SLC11A1 SORT1 TGFBI CTBP2 RAB3D NBEAL2 GPR27 CEBPB GNAL VNN1 F13A1 NTN4 ADAP1 GNS SLCO4C1 EIF4E3 TMEM170B ZYX CD36 SIRPA SEMA3C ACER3 PLPPR2 GCA KCNE1 CST3 ADAMTS10 PRMT2 TXK SUSD4 FAM153A F5 ITGA5 ICAM5 IRAG1 SPARC CNIH4 EFHD2 STEAP3 MFGE8 CTSD MYO1F SIGLEC7 NCF2 NCAM1 TMT1B PI16 CMTM4 E2F2 ARSD MARCO CCDC170 TMEM150B LSS MBOAT7 SQOR RNF217 ME1 C2 NACC2 FURIN TMEM144 PDZD4 HRH2 ITSN1 HTR1F FPR1 TRIB1 CLEC7A SLC22A23 PLBD1 FGD4 REC8 ARRDC4 LTK

Column: elife-98469-supp2.xlsx-Upregulated_B_cell_1Rest_pval0-Upregulated_genes_in_B_cells_pval_0_05_logFC_1_0_sorted_by-z-Score_Pval_logFC_MALAT1_and_MT_genes_removed
Genes (1182): P4HA2 METTL1 CFAP68 PVRIG RGS1 ABHD6 DPY19L4 NAP1L2 H2AC12 MX2 FAM222A DNPH1 TMEM65 FBXO8 INTS3 KDM5B GPR65 PLK2 NPIPA1 CA2 C14orf119 LEAP2 TLCD4 SLC16A13 C5orf22 PHF23 INKA1 SKA1 BRD3OS C1GALT1C1 GPN3 COX4I2 SIGLEC14 EXT2 BMF MAP7D3 CCDC85A ZMIZ1 HERC6 IGIP ZNF668 MAP1LC3A RNASEL KCNK1 ARSG TMEM223 NUDT12 ZPR1 TXNDC15 PPT1 TCP11L1 H2AC19 TNFRSF4 NUDT7 PIK3C2B SLFN12 SEMA7A MRPL30 ATP1A3 HSPB1 SCN1B SLC29A1 RNF31 VSTM4 SLC16A1 WNT10A ZSCAN12 PIERCE2 MAFA CTU2 ATP8A1 ZNF470 CLEC7A PRSS21 MED29 CTSB PLEKHG2 HSPA6 CHST12 VWA8 DUSP7 SSX2IP JUNB CHI3L2 PTK6 TOB1 SIRPB1 ACVR1 PKD1 USP20 DIRAS1 ABCA5 SLC35C1 B3GALNT1 ZNF215 NUGGC SLC39A1 ERF TBCCD1 DROSHA LPAR5 YIF1B PPP1R14B EPS8 ENOSF1 NFE2L1 RNF34 CCDC85B DAPK3 CDKN1C RHOBTB1 ANKEF1 CSF1 ZNF584 GGT7 KDM1B IER3 ASMTL XIAP DEXI HACD3 HYI ANGPTL1 POLR1E BCL2L15 METRN PUS1 ACADM EMILIN2 PPARA C1orf115 PAQR3 PGM2 TMEM109 AHSA1 GPD2 TMEM216 SYT15 H1-5 CIB2 WBP2NL PLXND1 TASL CD1C FN3K CRB3 DLGAP3 MT1F PCNX2 MAGEH1 DISP1 RPP25 HERPUD1 EPHX1 SLC17A5 RARG CSRNP1 SSPN CD1A TPI1 GEMIN6 SLC37A2 MLEC IFT46 DVL3 RNF144A BATF2 BEX5 ACTL10 KLHL15 SIT1 LYSMD2 PLA2G4C TTYH3 PCLO LPCAT1 LYPD6B DBP SAMD4A PDCD11 PHLDB3 ZNF594 TRAF4 TCF7L2 HDHD2 ACADS CCNF SPSB1 CREBL2 LMF1 CENPM TGFB2 PSMC3IP DBR1 PGF FAM131A DNAJC14 GLRA3 NDUFAF1 CEP70 ZNF532 MYO7B NOD2 ARG2 SH2D3C SOAT1 BET1 FLCN RXRA TNFSF9 ST7L SEC24D ZNF429 ANAPC4 DCAF4 ACOT7 ARNT SPDL1 CD68 ACSL1 TM2D2 PRDX1 LTC4S FAHD1 MGLL TPMT GPX7 DNASE1L3 ANGPTL6 SEC16A ITPRIP CRIM1 TNNC2 HMOX1 CD19 PCBP4 KLK1 THRB ISG15 PTPRG ZNF625 ZNF213 FGFBP3 RHOBTB2 CBY1 RETSAT SYDE2 ARL14 SLC43A1 AIG1 SF3A1 PSMG1 DMKN HYOU1 THTPA PTER LRR1 ACADSB MOB3B HSPA8 HHAT DDIT4 ZNG1A TNFRSF10D COL1A1 RND1 TRIM27 FECH NME1 ALOX5AP NR4A2 RILP ZMPSTE24 WDR90 MED26 POLR1G IL18BP POLA1 ATP6V0E1 MAST4 MEAK7 SLC19A1 SLC1A2 CELSR1 ST8SIA4 ZNF641 CYSTM1 DIMT1 SH2B3 WHRN HPCAL1 ADAP2 RDH11 NTNG1 DPP3 MTURN TAS1R3 ZNF438 LSR RFT1 FSD1L BAG3 SFXN2 SNX24 MAPK7 POT1 HTRA4 MEPCE FCRL4 CCRL2 SNAI1 GM2A GLB1 ALDH1B1 CLIP4 RGS19 NEDD9 IFITM3 SRGN MUC20 RGS7 EIF4A3 AP4B1 ACAT1 RBM14-RBM4 TMPPE TFAP4 SLC1A5 AFAP1L2 CPM GIMAP8 FAM43A CERCAM PPP1R2C CR2 CD180 PXDC1 SNX8 CCDC47 TRIB1 TMEM120A PIGR H2BC18 ARID3B PAM ACVR1B RGS16 SLFN11 CTSC ADRB2 EOLA1 ETFA ACTRT3 MRPL24 SLC15A4 NUP93 DSEL HADH P3H1 MYO1E HNRNPAB PLAG1 TNF ID1 RIOX1 CREB5 MRPL53 TRMT10A CD93 DTD2 ATOSB FDXR GALE RLN2 HECW2 SLC25A17 MTX2 ALDH6A1 ARSB CHEK2 SLC35B4 SLC25A11 SNAPC2 SLC45A3 C18orf54 ST7 PKHD1L1 ANKRD33B ZFHX3 CEACAM1 EXTL3 INTS2 ACAD9 TXNRD2 ANK3 MYL6B RAB5IF WDR5B FAM13A RNASEH2A RNLS AFMID TSEN54 ATF1 PACC1 HSPD1 RGS2 APOE DTX1 PPRC1 GNGT2 CD1D PPP1R3F IL6 ZNF483 SDC1 ZFP1 ANO9 PMVK CLIC1 STN1 CHST7 PILRA GSTO1 RIC8B ARL4D PTTG1IP DIP2C PEX13 EEF1AKMT1 H2BC15 CSTF2 EGR1 SPRED2 SCCPDH ZKSCAN4 LMOD3 PUS3 SLC45A4 DUSP23 ZC3H12A ENO3 CHKA RGS14 CFAP70 SV2C DNAJA4 VPREB3 TUBB4A RRAD ATRN RRAGD ZNF883 IL12RB1 IGF1 ZNF571 TPTEP2-CSNK1E NABP1 LAMA5 HS3ST1 ALPL ID3 LRRC25 LY9 MPZL1 FAM221A CASP6 CCNE2 PNP HSPA1L HES4 POGLUT1 PYGO2 OTUD1 SLAMF7 B4GAT1 ZNF331 PLLP CCNG2 CTSA ILDR1 AIM2 DLG4 SPACA9 CENPQ EIF2S1 LRFN4 CCL3 PLXNA1 PALS1 EREG NEDD4L ADSL PPP2R1B ALKBH2 SPIRE1 COQ7 PRMT1 SNCA TIGIT TAF1A RPS6KA2 BBC3 TRIM32 RBM47 CPOX ZKSCAN5 TRMT6 ADAMDEC1 TUBB4B DSE NEXN CDYL2 ESAM GIN1 ARSK NOLC1 PACSIN2 H2BC9 PAM16 NANS SUFU DEDD LILRB4 ZNF763 MYO18A NAB2 C11orf98 CYB5R2 EIF2S3B H2AC16 STUM H2AC6 SPIB VASP TBX21 SNX30 WDR89 SCIN FOLR2 CPPED1 THG1L IER5L ARHGAP44 LGMN HSP90AA1 IL1A H2BC21 DEGS2 KDM6B LRRC37A CYSLTR1 CPAP ZNF79 FAM53C ZNF442 TNFRSF13B PTPRN2 SERPINE2 B3GLCT AFG2B PIK3R3 SLC25A29 IL7 MRPS33 ACTG1 GATM KCTD11 BIVM ZNF433 PCK2 C1QTNF3 ZNF691 GPT2 TRIM69 KPNA2 ATIC STIP1 ZNF579 TRPV3 TMEM182 BRI3BP CBR1 BICDL1 RASGRF1 DUSP2 USP27X QDPR NR4A1 PELI3 DLL3 SLC30A1 PDCD1 IL21R SERPINH1 TYSND1 NPIPB11 CCSER1 GET1 FRMD4B DOCK10 CHSY1 GMPPA MAGIX ZNF391 APOO MIDN FEM1A COMMD5 TMEM70 MSRB2 SAMD9L ZNF81 GPR183 NCR3 CYFIP1 SRP68 PTRH2 RAVER2 RPA4 RCN1 PHLDA1 RAB28 GALNTL6 NDUFAF4 UBE2S RNF227 ZNF589 TLR10 ARV1 LACTB2 TMEM64 FOSB CTPS1 SOWAHD RHOB DENND6B RGS3 CR1 FKBP4 RBFOX3 IL10RB ALDH4A1 ZNF124 CEP15 SIGLEC10 ESR2 ABHD3 SH3BP1 FAM114A1 RNF2 REEP3 PIP4P2 GALNT7 WNK3 PPIL1 AFDN SLC39A6 CD83 PGBD2 POMT2 IL18 PCNA IQCE TMCO1 FPGT RETN NXT1 HSPA1A DUSP19 PLCH2 EEIG1 IFT38 PRUNE1 LAGE3 SOX11 STX6 CALHM2 TMEM161A PRC1 TGM2 ZBED3 SDR42E1 KCNK6 APOOL CCND2 IL17RC MPP7 CACYBP NPL MAT2A TRIM41 ERCC6L TRIQK MARCKSL1 FGF11 MYPOP LRRC41 GLA ADGRE2 ERRFI1 ST14 EVI2A RILPL2 ESR1 JADE3 ENO2 IFIT3 GRAMD2B ELP1 LSG1 PUS10 CD22 SLC19A2 HYAL2 NLN MDK HIVEP3 BYSL NKX3-1 LDLRAD4 POLD1 ZNF410 CD27 PPIP5K1 IGFLR1 MTA3 DAXX DNAJC5B AGAP3 VGLL4 EXOSC3 DKK1 MAPK8IP1 ZMYM1 ZNF609 OASL SENP3 TMEM43 PRDX4 PCBD1 CDKN1A RNF185 TMEM39B BFSP2 ARL3 ADGRG5 SLC29A2 EML2 CCDC138 DUSP10 IL10 LAPTM4B TNFSF4 PIP5KL1 RSAD2 LTA WNT2B RIOK1 HSPH1 FAM81A SLC52A2 ARL11 CLCC1 RYR1 RMI1 DNASE2 EXOC6B CD14 TBC1D2 CDC42EP3 GRHL1 BCL2L12 POLR3G ALDH3A2 MAST3 SOCS3 DDR1 EPS8L2 CHRNE DNASE1L1 GSDME BCL2A1 E2F3 TOMM40L LRRC34 OAS3 BRAT1 VARS1 MAF RBKS PIGW ARMC6 PABIR3 GOLPH3L ZSCAN5A LMAN2L ICAM1 PEX11A ACSS2 ANAPC1 ATF3 TYK2 CNNM2 ZNF816 NDST2 SRF ABCA6 ZC3H4 ZNF324B ITPRIPL2 FCGR2B GPRC5C MRPL51 SERGEF CHMP6 PEA15 SFMBT2 ANKRD6 CCL22 LCP1 HILPDA PTGER4 CSTB SIGLEC5 BBS4 C9orf40 C17orf67 MT2A STX11 GTSF1 RASL11A ZNF573 RUVBL2 VCP ABHD11 GMIP FAM171A2 KCNJ3 ELP6 RELT ZRANB3 CCL4 PI4K2B ATXN1 RAC2 NOTCH4 RGS12 PPAN CKB CTLA4 DRC8 SLC4A8 ERO1A PDZD11 TRIM25 B3GAT2 TMEM254 OSTM1 NAPRT NAP1L3 ZNF175 CENPP RAB36 UQCC1 MSTO1 SMTN ING2 SPAG4 NAMPT TMEM132A ANKRD37 MATCAP1 CCDC28B HSPE1 SACS PTP4A3 UBR7 MB21D2 KLC2 GBP3 LILRA4 WNT3 GDF11 MGMT PADI4 MANSC1 PIGT CPQ PUS7 PDK3 LMLN TJAP1 CHM CCR6 TP53RK UEVLD NUDT9 FGF22 RGL4 CRYM CCL3L1 MTFP1 H4C16 SDHAF3 GPD1L H2BC5 UBXN8 TSPAN5 CCDC134 PCBP3 TMEM184B CHCHD4 VEGFA PLD4 VPS54 GMPPB YARS2 EHD4 SOX7 CD3G ZNF142 CACTIN AMOT GIMAP4 SMIM1 COQ3 PRICKLE1 LSM11 EDC3 PHB1 FAM114A2 VKORC1 ZNF251 NLE1 TIMM8A SRGAP2B H2AC14 FAM222B FARP1 PARP3 CDKN2C TSNARE1 FHL1 HACL2 TTLL11 POLE HBEGF PPP1R18 RAB20 ITM2C SLC12A3 COG6 FCRLA HSPA1B DCAF12 TMEM231 MAP2K5 PARP11 NCAPD3 FKTN IER5 C17orf107 PTPN7 DYNLT2 H2AC8 SYNM SLC17A9 TMEM69 PDLIM7 HMGCR PLA2G12A KLHL6 PALD1 FARSA CFAP418 CD63 DGKG RAI1 EFNA3 SASH3 IFI44L ZBTB4 EMC9 PRELID2 TYMP MRPL12 CD200R1 EOLA2 SEC61A2 BHLHE41 ZNF783 EGR3 CADM1 SMIM14 DHCR7 RRP1 TWSG1 FAM161B FLYWCH2 GLE1 DNAJB4 CDC23 SPATA2L ALDOA FKBP2 PSAT1 H2AC11 CD300A HPSE RRS1 TBXAS1 ZNF347 STIMATE CDPF1 RPS6KA6 MYT1 TMEM185A CCND1 RAVER1 SYNGR1 ERI1 HIP1 TRAIP DOK3 ATG2A CHRNA1 SPART ANKRD52 IFITM2 IER2 CASP1 MS4A7 ZDHHC16 NCF2 TNR ZNF554 ARHGEF35 MANEA CHPF DHX35 EPHX2 MTLN FRRS1 CAMP CKS2 LRFN3 POLR1A ZBTB6 CRTC1 TMEM201 SYNGR2 DOCK9 CAGE1 DHX33 SERTAD1 LATS2 PLPP3 IFT27 TSHZ1 ANGPT2 NRARP BAG2 SSTR3 IRF2BPL PEX5 EGLN2 TSACC PRAG1 GADD45G CATSPER2 CHTF18 MAP3K21 SHF OTULINL IFI30 TRIM14 BID ABI3 FOS ZNF593 NCALD LLGL2 LIMK1 GEMIN5 MARVELD2 NCAPD2 H2AX COL4A3 SLC3A2 PPIAL4G SPINDOC NEIL2 ECHS1 EOGT TLR6 ATMIN CCHCR1 SMARCAL1 HES1 TEX9 P2RY2 GNG11 TMEM163 NEU1 ZNF71 CALD1 VAC14 SPINT1 ABHD16A PIGQ PPP2CB ARL2 RHOBTB3 ZNF165 SLC26A11 ZNF703 CD72 ZMYND19 COMMD10 WDR17 ARF3 ACBD4 ATF5 PLEKHF1 LYRM4 HSPA2 PCDHGA12 ATP1B1 SRPRB C1orf198 CLDN23 RAB39A FOXD1 CITED2 ENTREP3 STON1 EPB41L4A GRN FAM174B SGPP1 GADD45B NUP35 ATG101 SLC25A38 GABARAPL1 CD300LF APBB3 SIRPA ERLIN1 F8 DNAJB1 JAM3 PDGFA KBTBD7 NAP1L5 MYBL2 GBA2 ALPK2 LETM2 ECHDC3 MBOAT7 CTTNBP2NL SLC2A3 CTHRC1 LYSET MAP6 FAM89A AKTIP TPCN2 NR4A3 INTS9 NUDT19 PRSS16 MID2 GBA1 BBS10 TVP23A SLC38A5 BANF1 OTUD7B PHPT1

Column: elife-98469-supp2.xlsx-Upregulated_B_cell_1Rest_pval0-Unnamed_4
Genes (71): UTY SMCHD1 SEC23IP BCL10 TLE5 COIL HLA-DRB5 WHAMM ZNF326 TAPT1 SMARCE1 AHNAK GTF2B MED13 CBLB ANKAR ATP2B1 ZBTB16 ZDHHC23 NCBP2AS2 GABBR1 MEX3C RAB30 CCL28 B9D2 DDX3Y RPS4Y1 ABCA1 MTSS1 TCL1A CLEC2D TAGLN2 MED30 CEP295 PIK3CA TCP11L2 CALHM6 TMEM156 MYADM IRF1 BIN2 NCK2 SESN1 COMMD2 USP8 DMTF1 CNOT8 GUCD1 SPOCK2 LYST PPP1R14A PCIF1 RBM34 TMF1 KLF3 DEF8 TXNIP HLA-DQA2 TBC1D15 TLE1 EIF1AY FCRL1 YBX3 CIRSR KLHL24 HBP1 SECISBP2L RPGR HRK FAM111B IL4R

Column: elife-98469-supp2.xlsx-Upregulated_B_subtype_1Rest_pva-Upregulated_genes_in_B_Naive_pval_0_05_logFC_1_0_sorted_by-z-Score_Pval_logFC_MALAT1_and_MT_genes_removed
Genes (388): GADD45B ALOX5AP ARHGEF12 ZPR1 GNG2 CHD4 RCOR1 NAMPT NABP1 ZC3H4 IGFLR1 SLC25A11 JUNB ARL6IP5 RUFY1 SLC35B4 SACS ATF3 HILPDA COMMD5 CYSLTR1 MATK SLC17A9 TRAF4 ZMIZ1 DAD1 PIK3AP1 HLA-DOA MBOAT7 CCNG2 CKS2 KLF10 CTSB SMARCA4 NUCB1 ZNF579 VASP ALDH3A2 RGS1 NUP93 UBTF LTA RILPL2 HECTD3 ZNF706 AP2S1 RGS2 DBP MED29 RAB5IF BEND5 MRPL30 UBE2S HPCAL1 STX10 ZDHHC21 GSTO1 PSMC3IP SIT1 ZNF703 NRARP VPREB3 SMIM14 PDIA4 CSRNP1 BORCS7 POLR2E HSPA1B KIAA0586 CCND2 BASP1 PACSIN2 TRIM27 BAG3 DNAJA4 OSTM1 SASH3 DNAJB1 NOP10 HSPD1 ADAP2 GPR180 CA2 GALNT6 STIP1 HIVEP2 SIKE1 ZNF429 CRLF3 PPP1R14B PRAG1 MANEA GLS NDUFB2 PLD4 DDX54 COPB2 TMEM39B ING2 CSNK1E RGS10 IFNGR1 RIOX1 AHSA1 ACADM PMVK SNX8 EGR1 SLX9 DIMT1 TPMT ARID1A KRCC1 TLR10 NCR3 ACSF3 DNPH1 FLCN H2BC15 LYL1 FCRLA ATP8A1 EHD1 GATM SLC10A3 DNAJB4 SAMD9L CASP1 MACROD2 GLB1 FOS MAT2A ZNF331 RYBP EXOSC3 METTL16 ACAT1 TMA16 NR4A1 NEU1 TSPAN5 SDHAF3 DISP1 NCOR2 CD180 DHX33 RGS16 TLR6 CDKN1A DDIT4 ERO1A VAV1 SEC24D ZC3H12A PDXK IL18BP SLC2A3 SLC52A2 ARF3 GEMIN6 USP4 B3GALT4 ALKBH2 WNT10A CENPM PABIR3 LSG1 CD38 DUSP2 PTPN7 SRGAP2B ABRACL ZNF484 SERTAD1 ARHGAP9 FERMT3 NDUFAF3 CITED2 PIK3C2B FCGR2B LAGE3 CCSER1 PTGER4 HMOX2 ZNF593 MYO18A PRPF38A NR4A3 CCND1 RDH11 ADI1 KMO LY9 FAM43A TRMT6 EGR3 ETFA SPECC1 HABP4 MLX DCAF7 TMEM109 MARCKSL1 GADD45G GALNT7 MLEC NEDD9 STOML2 PGM2 NDUFB3 APOBEC3C SF3A3 SENP3 INKA1 WDR46 PPP1R18 CNP PARVB RELT PHF23 PLEKHG1 SRF TM7SF3 ANKRD26 TNF ABHD3 CDC42EP3 HSPA1A MTFP1 BANF1 PDCL3 ASMTL ESAM TXNDC15 DAPK3 SLC60A2 HSPB1 STX6 CD19 MRPL51 RIOK1 HERPUD1 FKBP4 ELP6 ZNF524 ING1 NR4A2 CCR6 HYOU1 SRPK1 GHDC PLEKHO1 EIF4A3 SNX30 FKBP2 MS4A7 CHM JPT1 PRKAG1 IMPDH2 HSPA6 SYVN1 BCL2A1 PPAN SOS1 CASP2 TPCN2 SPIB TPM4 NOLC1 DOCK10 TMEM70 ACTL6A IL6 PDLIM2 CCDC28B CTSA PSMB3 ZBTB4 IER5 DNASE2 FMNL3 IFT27 PALD1 FAM114A2 TCP11L1 ID3 RNASE6 IER2 LCP1 NTMT1 HOPX CR2 RABEP2 SLC25A24 ST8SIA4 GPR65 PLEKHF2 F11R BRI3BP ERF CD22 HMGCR CFAP68 H1-2 HSPH1 BRAT1 PRDX1 XRCC5 WAS ATP6V0E1 INTS3 CSTB CHI3L2 DPP3 CD72 RHOF HSPA8 ACTB THRB CHST12 DYNLL1 EHD4 TPI1 TOB1 ADSL SLC12A2 TAF1A LTBP3 TUBB4B KDM6B PEX5 H2AC6 MIDN H2BC18 C1orf115 MGA ZNF641 MAGEH1 CLIC1 PARP1 RAB28 ARNT RAB8B AKTIP RHOB SYNGR2 AFG2B USB1 SLC39A1 CLNS1A DHRS13 IL21R CD1D SF3A1 PLEKHM2 HSPE1 GPR18 MEPCE OPN3 RGS19 ARL4C CACYBP HNRNPF OTULIN MTX2 RUVBL2 SRPRB EEA1 GTSF1 DIAPH1 RAB27A MGAT2 HDAC1 LETM2 RND1 CCT3 H2AC19 XIAP ATIC FOSB TOR1AIP1 REEP3 SLC25A17 ARID3B ACTG1 CCDC85B NANS

Column: elife-98469-supp2.xlsx-Upregulated_B_subtype_1Rest_pva-Unnamed_4
Genes (25): KLF3 EIF1B RPS4Y1 BCL10 EIF1AY TAPT1 TP53INP1 TRA2A ATP2B1 TCP11L2 RPGR TXNIP SMCHD1 RSRC2 CALHM6 TLE5 SECISBP2L IREB2 KLHL24 CIRSR TAGLN2 GOLGB1 HBP1 IL4R HLA-DRB5
